Gene lists read by software from the paper's tables and supplementary files (Rummagene). Names were converted to human gene symbols, whatever the organism studied; row order is not kept.

Genes (334): EPB41 QPCT DSG2 HSPH1 NPM1 PAK2 RNF113A PABPC1 NEFM PPM1G NUMA1 TARS1 HDLBP EXOSC10 ACIN1 SNRPA1 PKM CIAPIN1 CFL1 LMAN2 YWHAE GPI HSP90AB1 MBTPS1 PUF60 YWHAZ YWHAQ UBAP2L FHL1 FBLN1 IST1 PDCD5 SUPT16H PRRC2C PLTP CDV3 HSP90AA1 BCLAF1 ATXN2L AARS1 RPS3A DHX29 RAN WIPI2 CD2AP AMOT EZR ENO1 SF3B2 EFHD2 SERBP1 STMN1 MAPRE1 AHNAK GTF2A1 HINT1 SKA3 RANBP3 BRD4 MKI67 HNRNPK XRCC6 STRN4 B2M GLA LRBA RPA1 EIF3G WDR44 TPR GALNT2 DPYSL4 MAP1B CSE1L PA2G4 KIF5B PCBP2 MCM4 CACYBP NEK9 DDX5 SRP68 TOX4 HNRNPU FAM50A PTPN11 PRDX6 SERPINF1 ENAH NAGLU DCTN2 PLS1 CST3 MAN1A1 TPI1 EEF1G DLGAP5 SSB EIF3A NUCKS1 AFDN QSOX1 CLTC NUDT5 USP15 SND1 CPVL H4C1 CSDE1 DDX46 USP14 TLN1 CSTF2 HNRNPL PPIA CTTN PCBP1 CAND1 LGALS3BP CCDC124 NPTX1 SAFB EEF2 NAP1L4 RPAP3 PC THRAP3 STMN2 TRIR COL6A1 PGAM1 NARS1 RPL4 CALD1 ZRANB2 COPA SF3B1 COCH UBE2M ILF3 CAPZA1 DHX15 CHMP5 PAICS ACTG1 TMPO UBA1 RPS2 HNRNPDL TXNL1 HNRNPA2B1 MRTFB HNRNPD VCP SCYL1 CPSF6 PAPOLA EIF5 CHORDC1 PGD RANGAP1 LYPLA2 CLN5 CORO1B FASN YWHAB IGSF8 GAPVD1 SOD1 IRGQ SF3A1 STEEP1 PCMT1 PRDX1 NAP1L1 EEF1D SCML2 RPL10A ALDOA CKB SART3 SART1 SLK ACACA UNC45A TRIM28 TCOF1 TPD52L2 STC2 LDHB MTR PPP5C RANBP2 NUDCD2 HDGFL2 NID1 ATIC CKAP5 MRE11 VIM LDHA AAK1 DDX6 EXOSC9 CPE ECD PPME1 PHAX ABCA8 CTPS1 PDLIM5 EEF1B2 TUBB4B MYH9 RBM26 G3BP1 DNAJC8 ERFE STRAP KIAA1143 CHMP2B TAGLN2 BTD SRSF6 PPIB CLSTN1 PDIA3 UBFD1 GGH LAMB1 TCERG1 PLS3 SDCBP NPTX2 DUT IFIT5 NASP RPL5 SUGT1 CCT8 HSPA8 ACLY LIMA1 SNX2 TTC1 EIF2A NPEPPS CDC5L FLNA DDX39B SNX1 MIF SEPTIN9 KPNB1 MDH1 CCDC50 PFN1 IRS4 COPG2 SQSTM1 RARS1 CNN3 SAP30BP ETF1 NUCLEOLIN RUVBL1 PRCP SH3PXD2B PCNP MAP4 TIPRL CTSC API5 SF1 SRSF3 PSPC1 DBNL EPB41L2 NUDC WARS1 RCC2 PCCA HSPA1A HEXA FDPS EFEMP1 RBM33 EPRS1 PPIL4 NONO CHID1 CORO1C PDLIM1 TUBB JMY RANBP1 HNRNPC PARP1 GAPDH PFAS EIF4A1 KHSRP SF3B3 SFPQ FBLN5 GANAB HCFC1 PGK1 DBN1 JPT1 DCP1A DNAJB1 ARCN1 KLC1 LARP1 EIF4B SFN EPS15L1 CRKL EIF4G1 HSPA4 VBP1 CDC37 EPB41L3 TKT UBE2O FEN1 SPAG9 CRK MCCC1 ATG3 PSMD6 HNRNPA1 SYAP1
Column: NIHMS1545033-supplement-sup_tables.xlsx-Mass_Spectrometry_Complete_Data-T_Gene_names; NIHMS1545033-supplement-1545033_source_data_fig1.xlsx-Fig_1e-T_Gene_names; NIHMS1545033-supplement-1545033_source_data_fig1.xlsx-Fig_1f-T_Gene_names
Caption: mass spectrometry (Fig. 1d), we identified >350 secreted proteins in three independent biological replicates (**Supplementary Table 1**)

Genes (29): G3BP1 ZRANB2 IRGQ CPSF6 TMPO SF3A1 MTR TCOF1 CDC5L SAFB TTC1 NPM1 DSG2 MAP1B CDC37 UBE2O EEF1D CIAPIN1 EPS15L1 STRAP HNRNPC ATG3 SCYL1 HNRNPK NAP1L1 ECD DCTN2 DDX39B SF3B2
Column: NIHMS1545033-supplement-sup_tables.xlsx-Class_I_Candidates-Class_I_Candidates_log2_BirA_-LC3B_BirA_1_p_0_05_and_enriched_in_3_out_of_3_biological_replicates; NIHMS1545033-supplement-1545033_source_data_fig1.xlsx-Fig_1g-T_Gene_names
Caption: mass spectrometry (Fig. 1d), we identified >350 secreted proteins in three independent biological replicates (**Supplementary Table 1**)

Genes (165): TUBA1B EEF1B2 H2BC21 H2BC11 PDCD5 WIPI2 H2BC9 KIAA1143 FEN1 RNF113A RBM26 NUCKS1 PSPC1 STEEP1 NONO CHMP2B PDLIM1 CD2AP NUMA1 AAK1 SNX2 WDR44 TPR CRK SRSF6 DDX5 EIF4G1 HDLBP CFL1 SAP30BP RPS3A CORO1B RANGAP1 UBE2M SART1 STMN1 SART3 NEK9 HNRNPA1 COPG2 KLC1 CTPS1 TRIM28 EXOSC9 PTPN11 PLS3 PCMT1 VCP TRIR HNRNPD NUCLEOLIN H2BC5 EIF4B SFPQ H2BC14 EXOSC10 HCFC1 TPD52L2 CACYBP DHX29 SLK EZR CSDE1 DDX6 PGK1 WARS1 RANBP3 H2BC1 CNN3 SPAG9 ILF3 EIF3G CHMP5 CCT8 HNRNPA2B1 MCM4 DDT CCDC124 CTTN CDV3 SF1 TLN1 RUVBL1 HDGFL2 LYPLA2 CRKL RBM33 NAP1L4 RPAP3 BRD4 SYAP1 EIF3A EEF1A1 LARP1 FHL1 LIMA1 EPB41L2 CCDC50 SKA3 MAPRE1 EPB41 PRRC2C H2BC13 NASP H2BC15 CKB RPA1 SFN SND1 IRS4 STRN4 EIF5 MYH9 NUDC BCLAF1 PLS1 API5 PGAM1 UNC45A SH3PXD2B MDH1 PDLIM5 SSB SNRPA1 MRE11 H2BC12L ACIN1 PARP1 COPA CKAP5 XRCC6 RANBP2 RAN H2BC3 SNX1 MAP4 LRBA JPT1 DDX46 H2BC12 EIF2A PAK2 H2BC18 SQSTM1 TUBA4A RPS2 STMN2 IST1 SF3B1 DDTL JMY SRP68 TAGLN2 FAM50A SERBP1 PPM1G PPME1 DBNL H2BC17 PCNP TCERG1 GAPVD1 PHAX AFDN LDHA
Column: NIHMS1545033-supplement-sup_tables.xlsx-Class_II_Candidates-Class_II_Candidates_log2_BirA_-LC3B_BirA_1_for_at_least_2_out_of_3_biological_replicates
Caption: mass spectrometry (Fig. 1d), we identified >350 secreted proteins in three independent biological replicates (**Supplementary Table 1**)

Genes (219): DBN1 NARS1 MYH9 SRSF6 PCMT1 LYPLA2 PPP5C IFIT5 YWHAB SNX1 DLGAP5 NUCLEOLIN CRKL ETF1 H4C1 CHMP2B SH3PXD2B COPG2 PAK2 TIPRL RANBP3 SPAG9 ILF3 RNF113A PPME1 FHL1 EPS15L1 RBM26 TCOF1 CTTN RANGAP1 EEF1B2 HNRNPC SNRPA1 HSPA8 ACIN1 KLC1 DNAJB1 TRIR CFL1 PPM1G DSG2 PCBP2 CDC5L PRDX1 DDX39B DPYSL4 EEF2 PUF60 NAP1L4 TRIM28 IRGQ CKAP5 PDLIM1 EPRS1 HNRNPK HNRNPA1 FEN1 BRD4 PKM WDR44 RARS1 EXOSC9 HDLBP DDX5 WIPI2 AFDN UBE2O CHMP5 MAP1B NEFM SQSTM1 STRAP NASP EIF4B COPA CD2AP EPB41L3 CPSF6 G3BP1 PTPN11 LIMA1 ATG3 EZR SAFB HDGFL2 SSB KIAA1143 UBFD1 SRP68 MRE11 SF3B2 SFPQ CRK TPI1 MTR CDC37 HNRNPD VCP ZRANB2 FASN TCERG1 PRRC2C SNX2 STRN4 NUDC LRBA SDCBP EIF5 PGAM1 NUMA1 TMPO TPD52L2 SLK SF1 RPA1 SART3 VIM PHAX AHNAK SCML2 SART1 DHX29 STMN1 PARP1 DBNL SOD1 PGK1 DCTN2 RPS3A EIF4G1 EPB41 IGSF8 RCC2 PLS1 SYAP1 CIAPIN1 SERBP1 TAGLN2 STEEP1 EEF1D UBAP2L PAPOLA NUCKS1 GTF2A1 FAM50A ECD CCT8 AAK1 TLN1 TPR SF3B1 EIF3G USP15 CDV3 CSDE1 TOX4 EPB41L2 HSP90AB1 RUVBL1 API5 FLNA CKB AARS1 CCDC124 DDX46 HNRNPA2B1 LARP1 RANBP2 DDX6 PPIA PLS3 CACYBP EIF2A SAP30BP CORO1B XRCC6 MAP4 TTC1 ENO1 RBM33 CTPS1 EIF3A MIF GAPVD1 SND1 GAPDH PDCD5 DHX15 UNC45A NEK9 CAPZA1 PDLIM5 SCYL1 CALD1 SF3A1 MDH1 LDHA SFN NAP1L1 SF3B3 CNN3 RPS2 NONO PAICS PSPC1 HCFC1 STMN2 DUT RAN KIF5B PCNP ALDOA JPT1 NPM1 WARS1 UBE2M UBA1 BCLAF1
Column: NIHMS1545033-supplement-sup_tables.xlsx-BirA_-LC3B_Enriched_Exp_1-Gene_Symbol
Caption: mass spectrometry (Fig. 1d), we identified >350 secreted proteins in three independent biological replicates (**Supplementary Table 1**)

Genes (183): SART3 HNRNPDL MAP1B CDC37 TTC1 ECD JPT1 CIAPIN1 PDLIM5 EPB41 ATIC CORO1B MCM4 RBM26 KIAA1143 SF1 DNAJC8 UBE2M HCFC1 CHMP5 RNF113A NPM1 LYPLA2 CHMP2B SAFB MTR EEF1B2 SNRPA1 SF3A1 TRIR SNX2 RPS2 ILF3 G3BP1 FHL1 COPA RANGAP1 JMY RANBP3 HNRNPC ACIN1 COPG2 NONO CDV3 LARP1 IRGQ PLS3 CRK RPAP3 SNX1 SSB PCMT1 PTPN11 RANBP1 PABPC1 STMN1 AAK1 LIMA1 NUCLEOLIN EIF4B NUCKS1 SH3PXD2B CKAP5 STEEP1 SF3B1 NUDT5 RPL5 XRCC6 FAM50A WARS1 NUDC USP14 PGAM1 SKA3 CD2AP SUGT1 HINT1 HNRNPK DBNL PAK2 HNRNPA2B1 NEK9 UNC45A EXOSC10 HNRNPU RPA1 CSDE1 HNRNPD CPSF6 PHAX PDCD5 STRAP TCOF1 EIF5 SERBP1 TRIM28 ZRANB2 VBP1 PA2G4 CCDC50 EFHD2 ATG3 DCTN2 NASP EEF1D MKI67 PPM1G WDR44 HNRNPL CHORDC1 NAP1L1 SCYL1 KLC1 EXOSC9 TLN1 EPS15L1 RPS3A CCT8 HDLBP TCERG1 MAPRE1 API5 NUDCD2 CTPS1 SF3B2 CCDC124 EIF3A RUVBL1 RANBP2 TPD52L2 CACYBP GAPVD1 PCNP FEN1 EZR MYH9 HDGFL2 BRD4 TPR MAP4 PLS1 SYAP1 PARP1 PDIA3 PSPC1 CNN3 LRBA DDX39B DSG2 AFDN SRP68 CDC5L EIF2A PDLIM1 NAP1L4 THRAP3 EPB41L2 BCLAF1 CTTN RPL4 SAP30BP IST1 SND1 AMOT IRS4 EIF4G1 RAN TMPO CORO1C DDX5 DDX46 STMN2 UBE2O HNRNPA1 CFL1 PRRC2C NUMA1 CSTF2 SFPQ TAGLN2 RBM33 SLK CRKL
Column: NIHMS1545033-supplement-sup_tables.xlsx-BirA_-LC3B_Enriched_Exp_2-Gene_Symbol
Caption: mass spectrometry (Fig. 1d), we identified >350 secreted proteins in three independent biological replicates (**Supplementary Table 1**)

Genes (103): FBLN1 NPTX1 LGALS3BP EPS15L1 PPIB SERBP1 YWHAZ JMY COL6A1 G3BP1 HSPH1 DSG2 CDC37 ACTG1 ZRANB2 TUBB4B RPAP3 GALNT2 PPIL4 COCH HNRNPC EEF1D TCOF1 LARP1 BTD DDX6 SF3B2 IRGQ YWHAE CHID1 PCCA STRN4 GPI CCDC50 STRAP NPM1 MDH1 IST1 CST3 MAP4 QSOX1 PSMD6 NASP CDC5L LMAN2 ATG3 EFEMP1 MAP1B LAMB1 SPAG9 CPSF6 WIPI2 MTR PGK1 CPE YWHAQ PLTP SF3A1 IRS4 SQSTM1 LDHA MCCC1 ACLY NAP1L1 EIF3G PFAS ACACA NAGLU PPME1 TMPO VCP KPNB1 SRSF6 SCYL1 EEF1G TTC1 SERPINF1 DDX39B SAFB DHX29 HNRNPK MRTFB STC2 UBE2O ECD MRE11 NAP1L4 SFN CIAPIN1 SART1 PHAX NID1 MAPRE1 B2M DCTN2 SKA3 FLNA EXOSC10 ATXN2L MCM4 SNX2 CKB CLSTN1
Column: NIHMS1545033-supplement-sup_tables.xlsx-BirA_-LC3B_Enriched_Exp_3-Gene_Symbol
Caption: mass spectrometry (Fig. 1d), we identified >350 secreted proteins in three independent biological replicates (**Supplementary Table 1**)

Genes (42): EEF1A1 EEF1D NUCLEOLIN G3BP1 IRS4 SSB RANBP2 ATG3 RUVBL1 SQSTM1 HNRNPC CDC5L MAP1B H2BC13 XRCC6 STRAP SF3B1 CTPS1 TUBA4A NPM1 HNRNPD CPSF6 HNRNPR RPLP0 DDX5 EEF1B2 SFPQ SERBP1 ILF3 EXOSC9 PCMT1 SAFB H2BC21 HNRNPA2B1 LARP1 MAP1LC3B NAP1L1 RPS2 TRIM28 HNRNPK HNRNPA1 NONO
Column: NIHMS1545033-supplement-sup_tables.xlsx-Overlap_with_the_LC3B_Interacto-Unnamed_2
Caption: mass spectrometry (Fig. 1d), we identified >350 secreted proteins in three independent biological replicates (**Supplementary Table 1**)

Genes (76): HNRNPA2B1 PPM1G RANBP2 STRAP CPSF6 PARP1 NUCLEOLIN HNRNPA1 EEF1D DDX5 CRKL COPA PRRC2C NONO EEF1B2 NPM1 RPS2 SFN CFL1 SF1 NAP1L4 SFPQ TAGLN2 EXOSC10 HNRNPC PCMT1 CTPS1 CDC37 TRIM28 IRS4 MCM4 CCT8 SART3 SLK EZR MAP4 FLNA XRCC6 EEF1A1 HNRNPR SERBP1 HNRNPK SF3B2 LARP1 EXOSC9 ATG3 LDHA IRGQ SSB RUVBL1 PGK1 ILF3 VCP CKB RPLP0 TCOF1 SF3B1 H2BC21 G3BP1 HNRNPD MAP1LC3B H2BC13 CNN3 NAP1L1 PSPC1 TUBA4A PLS3 CDC5L SAFB RPA1 TPR SQSTM1 NEK9 MAP1B SF3A1 MYH9
Column: NIHMS1545033-supplement-sup_tables.xlsx-Overlap_with_the_ATG8_Interacto-Unnamed_2
Caption: mass spectrometry (Fig. 1d), we identified >350 secreted proteins in three independent biological replicates (**Supplementary Table 1**)

Genes (112): FLNA DDX5 SPAG9 TPD52L2 SF3A1 CHMP2B EEF1D TLN1 TCERG1 BCLAF1 SERBP1 EEF1A1 XRCC6 PPME1 EPB41 HNRNPD SAFB CFL1 MAP1B SF3B2 CPSF6 NAP1L1 HNRNPC TPR NUMA1 CDC37 MDH1 EIF4G1 PCNP CNN3 DCTN2 STRAP FAM50A SRSF6 EIF3A API5 NASP PRRC2C EIF2A WARS1 NUCLEOLIN RNF113A EZR EIF5 NAP1L4 PARP1 RBM33 DDX6 CRKL SART3 EPS15L1 SART1 EXOSC9 SNRPA1 SFPQ CTTN PSPC1 DHX29 SF3B1 RPA1 SF1 PLS3 PGAM1 PAK2 CSDE1 SRP68 SND1 PDCD5 CDC5L CIAPIN1 SQSTM1 TMPO UBE2O PGK1 TAGLN2 HNRNPK ZRANB2 HNRNPA1 CCT8 NONO NPM1 RBM26 CCDC124 EIF4B EXOSC10 G3BP1 MAPRE1 RANBP2 SSB PHAX VCP HNRNPA2B1 CDV3 ACIN1 MAP4 ILF3 RPS2 RUVBL1 TCOF1 CD2AP RPS3A PDLIM5 EIF3G LARP1 PCMT1 CACYBP HNRNPR RAN RPLP0 HDLBP MYH9 CHMP5
Column: NIHMS1545033-supplement-sup_tables.xlsx-Overlap_with_mRNA_binding_prote-Unnamed_2
Caption: mass spectrometry (Fig. 1d), we identified >350 secreted proteins in three independent biological replicates (**Supplementary Table 1**)

Genes (159): MAP4 HNRNPC NPM1 TCOF1 DDT HNRNPA1 EXOSC10 NEK9 RPS3A MAPRE1 CIAPIN1 HCFC1 SART1 EIF5 TMPO PLS1 G3BP1 DDX6 NUMA1 SAFB CACYBP CORO1B DHX29 TPR XRCC6 STMN1 RPA1 HNRNPK NONO IST1 LDHA RPS2 MCM4 EIF4B TAGLN2 RANGAP1 PTPN11 DDX46 KLC1 ECD SNX2 CTTN EPB41 LARP1 TRIR RAN NASP EIF2A TTC1 PGK1 SF3B2 API5 PRRC2C FAM50A PDLIM1 CHMP5 HNRNPR TUBA1B CNN3 DCTN2 NUCKS1 EZR FLNA CKAP5 MAP1B HDLBP EIF4G1 CCDC50 DSG2 BRD4 PCMT1 TUBA4A MDH1 SLK PARP1 NAP1L4 ILF3 LRBA SART3 RANBP3 EIF3A CRKL SPAG9 H2BC12 SNX1 LIMA1 FHL1 COPA RBM26 NUCLEOLIN EXOSC9 PSPC1 HNRNPD BCLAF1 SF3A1 PLS3 CRK CD2AP H2BC9 STMN2 CCT8 CDV3 HNRNPA2B1 RPLP0 SF3B1 CDC37 WARS1 DBNL CSDE1 JPT1 H2BC1 RANBP2 SH3PXD2B CKB PPME1 ACIN1 SND1 TLN1 CDC5L SERBP1 SF1 UNC45A SFPQ MYH9 PAK2 TRIM28 STRN4 DDX5 FEN1 PGAM1 TCERG1 CFL1 PPM1G STRAP PDLIM5 VCP PDCD5 NAP1L1 WDR44 TPD52L2 EPB41L2 IRS4 EPS15L1 RUVBL1 SFN H2BC5 EEF1D COPG2 H2BC13 MTR CTPS1 EEF1B2 EEF1A1 CPSF6 SRP68 ZRANB2 EIF3G DDX39B SNRPA1
Column: NIHMS1545033-supplement-sup_tables.xlsx-Candidates_detected_in_plasma_p-Unnamed_3; NIHMS1545033-supplement-1545033_source_data_fig1.xlsx-Fig_1h-Unnamed_3
Caption: mass spectrometry (Fig. 1d), we identified >350 secreted proteins in three independent biological replicates (**Supplementary Table 1**)

Genes (1081): SUMF2 ILF2 RNPS1 PTMA XAB2 BTBD2 HMGA2 CWC22 GNL3 ISY1 LARP1 TIMM44 RFC4 CCP110 GEMIN7 PIGT TOR1AIP1 DDOST ATP6V1A SEC61A2 SSX2IP PSMD1 NOP2 EMC1 DHRS7 ANXA5 NPC2 DHCR7 PLRG1 TM9SF2 GTF3C3 CSNK2A1 SRPRB RBBP6 VKORC1L1 PDS5B STX12 EMD TMX2 EIF2B2 DAXX ASPH DHX8 RAD50 RDH11 HNRNPF BAZ1A FKBP10 SRP68 MPDU1 ACSL3 SLC35B2 RNF20 CCDC47 PNN NOC2L VAC14 NNT PSME3 SPCS2 SAFB2 TRMT1L PDCD4 ATAD1 ESYT1 WDR75 GALNT2 RPS27 HNRNPR BCAS2 SPTLC2 RPL38 IK IGF2BP2 ATP5F1C HNRNPAB RPS5 ZW10 SPOCK3 SURF6 BMS1 NOP56 KIF2C RPN2 PSMD11 DHRS13 UQCRH GOLGB1 TP53 ELMOD2 CCDC12 PSMC5 HNRNPH1 MAGT1 PCOLCE2 LRPAP1 GLCE MYDGF PPHLN1 TMEM205 GTSE1 PDIA6 MECP2 CLN5 UBXN4 DHX16 KARS1 RPL13A SGPP1 ITGB1BP1 PLOD2 RCC1 DNAJC1 XPO5 SRSF7 MDC1 GPKOW HACL2 NKRF MPHOSPH6 SMN1 ATP5PF DPM3 ATP5F1B ACAT1 LTV1 FKBP2 DDX39B NCEH1 GPATCH4 PSMD7 RPL9 FKBP14 EPHX1 RPL5 RPL36A UBL4A CAPRIN1 SERBP1 HNRNPU NOM1 NONO CBX3 DERL1 STIM2 CABLES1 MYBBP1A PELP1 UBAC2 RPL4 GOLM1 THOC6 SACM1L TBC1D31 PRKCSH SQLE STX10 MKI67 UQCRB RPL18 RPF1 INPP5K DDX47 YIPF6 ERP44 THUMPD3 TMEM63B EEF1E1 POLR3A GTF3C2 RALY AGPAT4 TOR1A NOMO3 GGCX NOP9 BLM STIM1 ABCB1 PCBP2 GBA1 SV2A RPL23A ALYREF RPL36 DIABLO SFT2D3 GDPD1 CDC5L CCDC77 HNRNPK ATP5PD ATL3 TOMM40 RPS8 PRPF31 MRE11 DDX20 OPA1 RPRD1A CPVL CLCC1 RPL22 MTREX RBM15 U2SURP RPL32 PARP2 RPL30 BUD13 GTPBP4 RPL35 SYF2 NAA38 GOLGA4 DDX56 KTN1 NCBP1 YIPF3 ACIN1 SPATS2L SLC25A1 HEATR1 DDX6 RRP9 CD2BP2 PDS5A TMT1A SRRT DDX27 CNPY3 ANGEL1 BORCS6 G3BP2 MINPP1 THOC3 SRP14 SPTY2D1 SRP19 PSMD12 SFXN1 MOGS CKAP4 TBL3 EIF3A SCD ACOX1 DNAJC13 AP3D1 FGFR1OP2 EMC4 SSR1 NHP2 STX5 HSP90B1 TOP2A SF3B2 TMPO PSMG2 COPS2 RPLP2 EIF3D VTI1A GNPAT RPLP0 AP3M1 GLT8D1 GEMIN6 SLU7 DNTTIP2 POLR3D THOC2 RPS7 ZC3H13 RPS23 CISD2 ATP6V1E1 AIMP1 RADX IGF2R PSMC3 RRP7A RTN3 VAMP4 PCNA LIG3 RPL17-C18orf32 UBTF RPS14 M6PR CLTB POR CALU ZNF622 KHDRBS1 KDSR COPG2 GTF3C5 HIC2 SRP54 ATP2A2 THRAP3 UBE2G2 SMN2 RPS15A H1-0 VPS45 RTCB POLR2E NOP10 SLTM SYNGR1 UTP15 PML ISG20L2 CWC15 UTP18 WDR12 HSPE1 PQBP1 HSPD1 VAMP7 GM2A GSTK1 CYP51A1 EIF3F RPS3A PI4K2B SNRNP40 GOSR2 FADS1 GET3 DIS3 BPNT2 NMD3 DERA S100A13 ATAD3A GCN1 STX18 MCM5 HADHB TOMM22 SMIM29 CERS5 ATP5MG ILF3 SLC1A3 STX7 COPE IMMT TMED9 PATL1 RPP30 AATF PRDX4 RER1 SMARCA1 DHX15 VAPA AK2 COX5B EIF4G1 NUCB2 RPS10-NUDT3 RTN4 NOP58 RPL10 KIAA0319L SON AGPS GYS1 RPA1 PSMD8 SAP18 HNRNPA1 RPS13 CERS6 OSBPL8 SF3A3 COX6B1 COX4I1 CETN2 ATP6V0A1 TMED2 BNIP1 SLC27A4 HDAC1 MCM2 SMC6 EIF3G CHD5 CS ELAC2 ALDH3A2 HNRNPA1L2 PSIP1 TFIP11 ZRANB2 RBM17 RPS11 ANP32A XRCC6 ABHD12 RRP12 PPIB FAM3C COPZ1 QSOX2 MEPCE FAM20B PDCD11 TMEM230 PTRH2 DDX5 SNRPF CSNK2B CDC40 USP7 DDX24 TRA2B CYB5R3 RPL29 SPRYD7 CRNKL1 ZC3H11A ERGIC3 NASP DDX17 HK1 PPP3R1 GANAB TIMCC CCDC61 RPS24 ABT1 OFD1 UTP14A MAN2A1 SELENOI THOC7 PSMD6 CHD4 MBOAT7 SLC9A7 CALR PREB SNW1 RBM12B LSG1 SNU13 SPATS2 C1QBP FAM241A PRDX3 RSL1D1 MTCH2 SF3B4 ZNF326 MESD RPL31 FDFT1 HNRNPLL EPRS1 PCYT1B GEMIN8 NKAP SCAMP1 MDH2 EFTUD2 HERC2 ETFB SNRNP200 IKBIP SAFB TMED5 ABCD1 BCL2L13 FTSJ3 EXOSC1 RTRAF BCCIP DUSP12 MTA1 MANF OAT RRP1B PSMD14 CSNK2A2 MSH2 NAT10 LRRC8C INTS1 LAMTOR5 EXOSC10 ASH2L SEC62 AQR NUCLEOLIN PHB2 TIMM13 RABAC1 ATP5PO CYB5A NDUFB10 CPSF2 CLPTM1 HK2 RFC3 NOMO1 TUFM GRN SMC3 SEL1L TASOR LNPEP CISD1 RPN1 WTAP PES1 FAF2 NCLN STT3A SMU1 FXR1 ASCC2 HEXB TAX1BP1 DDX21 SORT1 BCAP31 ATP6V1B2 STT3B SCP2 COA3 VCP C1orf35 AP1AR UQCRFS1 ATP6AP1 WDR43 RPA3 EMC2 DPM1 C11orf98 CRELD2 PTBP1 CYC1 BTF3L4 DDX3Y SLC25A6 RPS16 TMX1 SF3A1 PSAP CYB5B NSA2 NEURL4 SPNS1 ECI2 SLC12A6 RACK1 SPTAN1 TRA2A DNAJC10 PRXL2A PRRC2C HSPA9 SF3B1 NPM1 POLR2H EIF3K RHOT2 MTDH PGRMC2 TFRC KANSL3 COPB1 RRS1 DDX50 RFC5 PRAF2 DDX10 RPL7 TXNDC5 CNPY2 COX5A ACAA1 RPL24 DRG1 SLMAP GLUD1 POLR2F MATR3 NIFK ERLEC1 CENPE LAS1L SMPDL3B UTP3 RPS4X RPL6 PWP1 STRIP2 RPS12 PHB1 CHD1L NUMA1 SCARB2 PI4K2A TMTC3 RBM34 SNRPB2 LPCAT1 UTP11 WAPL COLGALT1 RPL23 SSR3 LARP7 RCN2 LETM1 MAP7D3 ANO10 ATP6V0D1 GNS RPSA HNRNPA0 HYOU1 RBBP7 AIMP2 CTSC DDX23 BYSL TEX10 NOP53 MTA2 ANP32E RNF113A FYTTD1 NBR1 DHX29 TMEM179B EIF3E COMT CHST12 PEX14 NOP16 TTF1 EIF4A3 LCLAT1 NDC1 TIMM50 U2AF1L4 CHTOP THOC1 AIFM1 ATP7A HNRNPA2B1 P4HB CLCN5 PRPF38A ERLIN2 EBNA1BP2 HNRNPL FNDC3A TMEM87A MMGT1 YTHDC1 SND1 USP39 ACAD11 RPS10 ZFYVE27 GLA STOML2 RPL27 EHHADH TMEM181 DNASE2 RPL39 TECR IMP4 CEP170 ANP32B DDX54 LAMTOR1 ARCN1 SH3BGRL WDR36 TM9SF3 PPM1G SSR4 VTI1B IARS1 CSNK2A3 EXOSC2 CLCN3 SLC25A4 RPL28 HAT1 UBR5 AGA ARL6IP5 UQCRC2 STAU1 THEM6 MYO5A ADAR SLC9A6 RPS17 TRIM27 ATP6V1G1 COPB2 TCF25 SURF4 SFPQ SLC25A5 EIF3L PLBD2 RPL36A-HNRNPH2 LMBRD2 ARL1 RBMXL1 SRSF10 SSRP1 RPL21 ILKAP GNL2 USP36 POLR3B RPS28 TMEM43 NOMO2 LARS1 PCYT1A HS2ST1 RPL10A ASPM SCAMP3 STRN DHX9 SLC35H1 TOMM70 RPS15 ODR4 PGRMC1 NDUFV1 ERGIC1 TSR1 ZNF638 DLST FAM174A AP1G1 TM9SF4 VIRMA STRIP1 TECPR1 RSL24D1 GEMIN5 RRBP1 TMEM115 CHAF1A ABCD3 TUBB8 ARL8B SOAT1 TMEM109 LSS USP33 UGGT1 PIK3C3 RCN1 POLDIP3 SNRPD3 EMC7 EMC8 PRPF19 MOV10 EIF2B1 CHLSN YTHDC2 TMX3 MOSPD2 SNRPD2 ELOA XRN2 COPA GOLGA5 KRI1 PSMD2 MFAP1 SRRM2 DDX51 RBM22 SART1 SSBP1 ERH DDX1 CCDC167 DDX39A AUP1 GOSR1 G3BP1 RARS1 SRPK2 LBR TOR1AIP2 ERP29 RFC2 TMED10 IQCB1 NVL PNO1 WDR46 GPR180 BOP1 CRELD1 CCDC59 HACD3 LAMP2 RABL3 NOP14 RPL12 S100A10 ATP6V1H RAB11FIP1 CHD1 HSPA5 NOL11 SCFD1 PDXDC1 CDKAL1 DHCR24 WFS1 HERPUD1 UBA52 PGAM5 STX8 UQCRC1 SUGP2 MAP7D1 NGDN RAB24 HNRNPC PPAN-P2RY11 VAPB TOP2B SEC63 ZCCHC8 PRPF3 EBAG9 AKAP1 NUSAP1 EXOSC7 SDF4 ATP5ME U2AF1 ZMPSTE24 AKAP8L MAGEB2 SPTLC1 SLC25A3 BRIX1 SENP3 TRIM28 SEC22B NOB1 FBL NSUN2 TRAP1 EMC3 EFEMP1 UTP20 RPL37A CETN3 DARS1 TSLIG3B EIF3B RPL7A DDX41 VAMP8 LMAN2 GAR1 PIBF1 RPL3 MDN1 POGLUT3 GEMIN2 FUS SNRPA1 RPLP1 ERO1A LYAR SDHA HEXA SEC61B FMR1 THOC5 HSDL2 HSD17B4 PCM1 ENPP4 DNAJB12 XRCC1 TMEM33 XRCC5 USO1 SDHB NOL6 SCCPDH VDAC2 MXRA7 CEP131 XPC GRWD1 RPS9 PRPF8 UBIAD1 ZFC3H1 UTP4 RPL34 DIMT1 TXNDC12 RPL7L1 CCAR2 PDIA3 DDX18 GATAD2B RBM28 SLC39A7 ARL6IP4 LRRC59 RPL27A PPIG HDAC2 ATP11B FAM3A PPAN TMEM165 RPS2 GAA SMARCA5 DNAJB11 ASCC3 RPL17 MCM7 SETSIP SRSF9 GLB1 PWP2 RIF1 RAB11FIP2 MYCBP2 RBM8A HMOX2 RPA2 RBM12 PDIA4 HSD17B12 GTF3C4 ATP5F1A IMP3 NOSIP VDAC1 YBX1 AP3B1 TBL2 RFC1 RBMX DDX3X RPS21 DKC1 MIA3 CEBPZ MFF RPS19 ATP13A1 NSDHL RETREG2 YBX3 AGPAT1 PRPF4 IGF2BP1 IGF2BP3 RMND5A MGAT2 SDAD1 ALG1 USE1 LAMP1 WDR3 MRTO4 RRP15 EIF3M GTF2I SET RPS18 EIF3H FAR1 PRPF6 CAMLG EIF5B NOL10 SLC35F2 RAD21 RSBN1L SEC61A1 DHX57 DHRS7B RPP38 MAP4 FRRS1 LMAN1 VDAC3 ERLIN1 CANX ATP6V1C1 RANBP2 PRP4K SSB U2AF2 TMCO1 HNRNPM ELAPOR2 QPCTL VEZT UPF3B NOL9 TMUB1 PAXBP1 PRKDC RPL19 SRPRA TSLIG3A PUM3 FKBP8 RPS3 APMAP SYNGR2 SMC1A SLC12A4 DLD ATP6AP2 RRP8 RPL26 HNRNPUL2 VMA22 ATL2 SART3 NACA PRMT5 DDX52 ANXA6 MLEC ATP6V0A2 BCLAF1 TMED7-TICAM2 KRR1 SCD5 ATG9A CLPTM1L PSMC4 PTPN1 DLAT CYCS TUBB2B RRP1 BUD31 COIL CCDC86 CLINT1 TMEM120A NENF SPTBN1 GEMIN4 FEN1 TMED7 SGPL1 SLC6A15 CTSD
Column: NIHMS1545033-supplement-sup_tables.xlsx-ATG7-dependent_EV_secretion_can-Enriched_in_EVs_from_WT_vs_ATG7_KO_cells_n_4_candidates_listed_alphabetically; NIHMS1545033-supplement-1545033_source_data_fig4.xlsx-Fig_4c-Enriched_WT_vs_ATG7
Caption: mass spectrometry (Fig. 1d), we identified >350 secreted proteins in three independent biological replicates (**Supplementary Table 1**)

Genes (854): ZCCHC8 SNRNP200 EIF3B HNRNPC RPS15A KDSR VEZT RAD21 IMP3 ARGLU1 KARS1 CHTOP EMC7 CHD1 MCM7 RFC2 WDR3 ARMC6 GNL2 RFC4 CETN2 ARL6IP5 GAA PRP4K THUMPD3 SETSIP GPR180 SNRPB2 PTPN1 LSG1 PIGT RFC1 CS RSBN1L CWC22 BMS1 VDAC1 ATAD1 SF3B2 TMEM230 PRDX3 LMAN2 CD2BP2 SLC1A3 SSR4 PCNA NAA38 SDHA GSTK1 FKBP2 GTF3C2 PIK3C3 ERLIN2 CCDC77 MOSPD2 GEMIN5 RAB32 PPAN-P2RY11 RPL9 USP9X ILF3 BTF3L4 ASH2L MRE11 RPP30 TRAPPC5 FMR1 SLTM LPCAT1 RRP1 SSR1 ECI2 LAMP1 PRPF6 LAS1L HSPE1-MOB4 DHX29 COPE NASP MMGT1 SLC27A4 OSBPL8 GTF3C3 ILF2 NIFK TMED7-TICAM2 CETN3 NSUN2 GEMIN8 FEN1 TRMT1L HSPE1 CHAF1A ATP5PD AIMP2 S100A13 ATP10D XRCC1 LRRC59 COPB1 GANAB ATP6AP2 TMEM179B NVL SMARCA1 CYB5A ERGIC1 XRCC5 GLA U2SURP U2AF1L4 SSB UQCRH RFC3 NOSIP M6PR UBL4A WTAP BCCIP CNPY3 GNS DHX16 ZC3H13 TMUB1 FTSJ3 TMED5 DKC1 DDX21 COX4I1 STRIP1 KANSL3 GHDC MYDGF HNRNPL DLAT LAMTOR1 SEC62 PRPF8 DDX23 NOL9 CLPTM1L DNAJC13 HM13 ATP5ME SEC22B SPTBN1 DIMT1 ZNF638 TOMM22 EIF3A FKBP8 NOL6 CRNKL1 EIF4G1 HNRNPA1L2 NOMO3 PDS5B RBM28 RPL23 UBE2G2 UBR5 EIF2B1 SRP14 RBBP7 SLC25A4 SLC25A1 ERP44 PARP2 KHDRBS1 PGM2 RPA2 TUBA1C ARL8B SMC1A RRP1B GNPAT CEP170 MSH2 VAPA RPS3 FAR1 SNRNP40 THOC1 RRP8 COMT DDX52 ABCD1 HACD3 SMIM29 VDAC2 DHRS7 PSMD8 CHD4 ALYREF AP3D1 POLR3B PSMD2 TMX2 STX8 MOGS SRRT RBM22 EMC4 PDIA4 RRP7A EPRS1 SEC61B LIG3 GEMIN7 ASCC2 TECR KRR1 RABL3 TMEM87A RPSA ABCD3 STX18 USP7 CYB5R3 VPS45 NAE1 SORT1 ZFC3H1 SRSF7 NOP2 SRPRB NDUFS2 DDX27 RBM15 LARS1 CLCN5 TOP2B DDX5 PRDX4 UTP15 ALG1 NHP2 TRA2A HSD17B12 SPTLC2 RPL23A ERLIN1 SFT2D3 TMED7 CDC40 RBMX APMAP AATF SEC61A1 DDX18 RAB24 PGRMC1 CNOT1 POLR3A HDAC1 CBX3 ZFYVE27 HNRNPU SLC39A7 ANXA5 DDX3Y ODR4 PSME3 DDX10 PSAP XPO5 FAF2 AP1G1 TBL3 SMU1 ELMOD2 PSMD1 GLUD1 XRCC6 RRBP1 PRPF31 ALDH3A2 HS2ST1 PPAN DERL1 SCD DIABLO SRSF10 CYC1 TM9SF2 MTREX IARS1 TECPR1 GNL3 DPM3 FDFT1 AP3M1 POR PRPF3 WDR75 VIRMA ELOA UBA52 DLD TMX1 QSOX2 CKAP4 ITGB1BP1 USP33 AAR2 CCDC59 LDHA PTMA LRRC8C TIMM13 SNRPD2 DHX15 ATP5F1B ATP5F1C CLPTM1 MKI67 BCL2L13 SLC6A15 SNRPG RRP15 ACIN1 EIF3M GET3 FYTTD1 HNRNPK ERP29 NOMO1 WRNIP1 SDHB SLC25A3 MAGEB2 DDX51 TM9SF3 POGLUT3 NOP53 NOP9 PAXBP1 SYNGR1 DARS1 SCFD1 RPL22 TMX3 PPIG PPP3R1 SELENOI ACAA1 MORF4L2 UTP4 TBL2 YBX3 MAGT1 ANP32B COLGALT1 PDHA1 TMEM120A PQBP1 SNW1 PDIA3 UTP18 CHD1L SRP54 GATAD2B PLRG1 MDH2 HSPA9 RMND5A RDH11 CEBPZ PHB2 SUMO1 MDC1 NOP58 PDS5A SNU13 RPLP1 WAPL RPS5 CYP51A1 GDPD1 ARF4 EIF4A3 ATP6V1E1 PDHX UQCRC1 SLC25A6 PDCD11 SPTLC1 USP39 DHCR7 PRXL2A NUMA1 PHB1 COX5A SET PRRC2A HACL2 MPDU1 NSDHL GM2A RRP9 PCM1 SNRPF AIMP1 BNIP1 PPHLN1 HAT1 C11orf98 COX6B1 DERA NCBP1 RPL10A HK2 ENPP4 INTS1 NOLC1 NOMO2 RTN4 DHX9 SPCS2 PSMD14 RPS13 UBAC2 RPL12 P4HB THOC2 STX7 ZMPSTE24 DLST FIS1 SCP2 ATAD3A UQCRB AGPAT4 CEP131 MRTO4 TRIM27 ACOX1 BTBD2 CHLSN KTN1 ERH PSMG2 POLDIP3 HSP90B1 PIBF1 LMAN1 CTSD RPL38 UQCRQ RNF20 MAP7D3 EXOSC1 SAFB HSPA5 TOMM40 TAX1BP1 CALU GLT8D1 IGF2R FBL IGF2BP1 GNL3L MEPCE NOP14 RAB11FIP1 MTCH2 SLC9A6 LARP1 SSBP1 COPS2 PPIB NGDN RPS27 IMMT ABHD12 PRKCSH VCP RAB2A TASOR SAP18 DDX54 LCLAT1 GTF3C4 AUP1 TMEM181 GEMIN2 PGRMC2 FKBP14 RPS4X ARCN1 EXOSC7 NUCB2 PDIA6 MIA3 ATP2A2 DDX24 CCDC61 NDUFV1 AP3B1 AGPS NUSAP1 IGF2BP2 CISD2 RNPS1 RABAC1 CHD5 STX10 SDF4 TFRC ANP32A LNPEP VAMP4 STOML2 EFTUD2 STRAP PSMD12 PPM1G LMBRD2 TIMM50 HNRNPA1 TUFM SLC26A2 EXOSC2 STAG2 LAMTOR4 VKORC1L1 SACM1L SPRYD7 RPL24 NEURL4 RBM12B TXNDC12 RPL7L1 MAP7D1 SQLE DDX39B TMPO BYSL EIF3L COA3 XPC HNRNPUL2 WDR36 GOLGB1 ARL6IP4 RFT1 WDR43 FAM241A DNAJB12 HNRNPR EFEMP1 RBMXL1 NOM1 U2AF2 DNASE2 NENF THOC5 THOC3 CDKAL1 CCDC86 TRA2B NDC1 KRI1 DNAJC1 GTPBP4 PRMT5 SF3B1 PNO1 SRSF9 VAMP8 THOC7 ERGIC3 CWC15 MLEC SLC12A4 NSA2 SF3A3 SGPL1 PTRH2 RAB11FIP2 NPC1 CPSF2 SUGP2 SH3BGRL DDX41 RARS1 MDN1 SPNS1 SYF2 CCDC167 MOV10 RPLP0 TOR1AIP1 UBXN4 RACK1 LBR DNTTIP2 DHCR24 ESYT1 HNRNPA2B1 SNRPD3 PI4K2B MFAP1 INPP5K RPL39 RPA1 TMED9 RPS12 MXRA7 STT3B IKBIP GEMIN4 TMED10 CCP110 PRAF2 NBR1 TMEM63B UTP20 THOC6 PIP4P1 EBAG9 CNPY2 HIC2 SEC63 SF3A1 ATL3 LAMP2 ABT1 STRIP2 SURF4 PRKDC COX5B RCN1 COPA NACA TMEM109 COIL NPM1 CCDC12 PEX14 HMOX2 SNRPA1 SLC35B2 RPN2 SMN2 COPG2 LETM1 CLCC1 MANF CPVL AP1AR TMEM87B ETFB FRRS1 IGF2BP3 HNRNPAB UBIAD1 QPCTL ANO10 OPA1 VPS29 ATP6AP1 YIPF6 EMC3 MYCBP2 RPS21 NOP56 EMD TIMCC EBNA1BP2 ATP13A1 RTN3 ZW10 FAM3C RPF1 MPHOSPH8 BORCS6 SUMF2 ATP5F1A ACAD11 FAM3A TMEM165 DDX17 FUS RHOT2 USP36 STIM1 ERO1A SV2A GBA1 SSX2IP HEATR1 PEX3 RPN1 ATP6V0A2 IK STX5 TP53 NPC2 SLC25A5 CERS6 AQR SFXN1 DDX20 VDAC3 CLN5 ADAR EIF3F SCD5 TMTC3 RBM8A HERC2 SDAD1 UTP11 MBOAT7 NKAP NOP16 DPM1 GYS1 PATL1 MOB4 HEXB BUD13 OAT ZNF622 MTDH NAT10 HNRNPM RPLP2 GTF3C5 TMED2 HNRNPLL SEC61A2 EEF1E1 VAMP7 ATP6V1A RPL37A PELP1 ABCB1 S100A10 PRRC2C GOLGA4 YBX1 TMT1A ASPM AIFM1 BCAS2 MATR3 PLBD2 SRPK2 TOR1AIP2 EMC2 THRAP3 SAFB2 SRRM2 SRPRA ATP5PO ATP5MG PRPF19 BUD31 ATL2 EPHX1 SLU7 MPHOSPH6 DHRS7B RPS7 ZNF326 HSD17B4 CALR FNDC3A RCC1 SMN1 DDOST ANXA6 S100A9 BCLAF1 ANGEL1 DDX6 RNF113A MAP4 UTP3 HSPD1 GAR1 TMEM33 BRIX1 CLCN3 PDCD4 LAMTOR5 CTSC CANX PGAM5 TEX10 RBBP4 NOC2L CSNK2B ISY1 PNN DUSP12 FADS1 TOR1A MESD DDX56 HK1 ATP6V0D1 RPA3 CAPRIN1 FXR1 NOL11 EIF5B YTHDC1 XAB2 G3BP2 COA4 CERS5 SERBP1 EIF2B2 PREB SOAT1 STT3A EIF3G SPTAN1 EHHADH TUBB8 PTBP1 RFC5 AK2 CDC5L G3BP1 WDR46 SSRP1 U2AF1 ATP5PF GPKOW ERLEC1 BPNT2 MGAT2 ELAPOR2 HADHB DDX3X EMC8 ZC3H11A DAXX RPL31 ADRM1 ACSL3 C1QBP SCARB2 TOMM70 RCN2 RPP38 SGPP1 LYAR CRELD2 RAB6A
Column: NIHMS1545033-supplement-sup_tables.xlsx-ATG12-dependent_EV_secretion_ca-Enriched_in_EVs_from_WT_vs_ATG12_KO_cells_n_4_candidates_listed_alphabetically; NIHMS1545033-supplement-1545033_source_data_fig4.xlsx-Fig_4c-Enriched_WTvATG12
Caption: mass spectrometry (Fig. 1d), we identified >350 secreted proteins in three independent biological replicates (**Supplementary Table 1**)

Paper: PMC7007875 (part 1 of 2)
